Gene lists read by software from the paper's tables and supplementary files (Rummagene). Names were converted to human gene symbols, whatever the organism studied; row order is not kept.

Genes (8): GAPDH, ALPL, ANKH, DSPP, ENPP1, MEPE, DMP1, SPP1
Column: v1.xml-TABLE_1-Gene

Paper: PMC3547603
